Paper: PMC9450828
Source: Rummagene, which extracts columns of genes from supplementary tables. Genes are given as human symbols even where the study used another organism, and not in the table's order.

Column: 41467_2022_32893_MOESM5_ESM.xlsx-s3-Unnamed_2
Caption: to obtain information on the genes that contain the 65 frailty-related CpGs (Supplementary Data **2**)  Supplementary Data 2
Genes (37): ABHD2 ATG16L2 ATP4B CASP9 CCND3 CHD9 CNPPD1 DDR1 DGKZ EEF1G EMILIN3 GALNT2 GAPDH HAO2 HDAC4 INTS3 ISG20L2 LHFPL4 MRTO4 NCAPH NFE2L3 NOD2 P4HA3 PAX6 PIK3CD RILP RUNX1 RXRB SCRN1 SLC1A5 SLC67A1 SNX20 STK40 TAP2 TOX2 TUBB VAC14
